Paper: PMC6697638
Gene lists read by software from the paper's tables and supplementary files (Rummagene). Names were converted to human gene symbols, whatever the organism studied; row order is not kept.

Column: oncotarget-10-4987-s002.docx-0-DIFFERENTIAL_METHYLATION_ANALYSIS_BEFORE_COVARIATE_ADJUSTMENT_7
Caption: normal control samples. For this reason, we selected the 100 top-ranked differentially methylated CGIs (**Supplementary Table 1**)
Genes (88): SMIM21 GALR1 ZNF536 ZNF613 MAGI2 BTF3 AGBL4 MARCHF11 PTCH1 SPEF2 MAL2 FGR OPCML PDE3A ONECUT2 TMEM161B NRTN ZFPM2 SHANK1 CLEC14A PARVA PLOD2 BARHL2 HOXD8 ANXA8 GLB1L2 INTU BMP7 FAM110C RAB6D ARHGAP29 ID4 PDGFRA TSHZ3 UNC5D SP8 MSX2 EN1 PAX3 DLC1 FLRT2 EYA1 AFAP1 TNFRSF19 KITLG SLC39A13 MSX1 CPLX2 TRIL ELOVL4 CLEC11A ADAMTS17 SEL1L2 FOXB2 NID1 PLCB1 CACNG8 CDS1 NCKAP1 NPY1R PCDH8 TCF15 FTCDNL1 CXXC5 SLC7A14 BTBD3 NEFL DDX25 TRAM1L1 LEPR ADRA1D ELAVL2 DMRT2 NFIA CRMP1 CDCP1 GOLGA8G SFRP1 NEFM PRKCG KCNA4 HPSE2 LRIG3 MYRIP KIF12 ACADL FOXF2 CDK20

Column: oncotarget-10-4987-s002.docx-0-DIFFERENTIAL_METHYLATION_ANALYSIS_AFTER_COVARIATE_ADJUSTMENT_7
Caption: normal control samples. For this reason, we selected the 100 top-ranked differentially methylated CGIs (**Supplementary Table 1**)
Genes (88): ELOVL4 PARVA SP8 BMP7 KCNB1 SFRP1 CLEC14A CACNG8 SHANK1 TRIL NFIA ZNF536 ELAVL2 CDS1 FLRT2 NR2F2 ADAMTS17 TRAM1L1 CRMP1 PRKCG LRIG3 EN1 MSX1 FAM110C MAL2 GALR1 FTCDNL1 ARHGAP29 NEFM NID1 KIF6 TCF15 TNFRSF19 SMIM21 BTF3 NPY1R PTCH1 FOXB2 NRTN PDE3A HOXD8 KITLG ZNF613 SLC39A13 TMEM161B PLOD2 PDGFRA UNC5D POU4F2 RAB6D DDX25 INTU ZFPM2 GLB1L2 PCDH8 CLEC11A CDK20 MSX2 SPATA6 TSHZ3 ACADL ADRA1D FOXF2 CXXC5 EYA1 HPSE2 NCKAP1 ANXA8 ID4 CPLX2 AFAP1 FGR MAGI2 NEFL AGBL4 MARCHF11 KIF12 SPEF2 PAX3 LEPR CRCT1 OPCML DMRT2 ONECUT2 KCNA4 DNAJC6 MYRIP PLCB1
